Gene lists read by software from the paper's tables and supplementary files (Rummagene). Names were converted to human gene symbols, whatever the organism studied; row order is not kept.

Genes (561): ABI1 ABL1 ABL2 ACKR3 ACSL3 ACSL6 ACVR1 AFDN AFF1 AFF3 AFF4 AKAP9 AKT1 AKT2 ALDH2 ALK AMER1 APC ARHGAP26 ARHGEF12 ARID1A ARID1B ARID2 ARNT ASPSCR1 ASXL1 ATF1 ATIC ATM ATP1A1 ATP2B3 ATR ATRX AXIN1 AXIN2 BAP1 BCL10 BCL11A BCL11B BCL2 BCL3 BCL6 BCL7A BCL9 BCOR BCR BIRC3 BLM BMPR1A BRAF BRCA1 BRCA2 BRD3 BRD4 BRIP1 BTG1 BUB1B CACNA1D CALR CAMTA1 CANT1 CARD11 CARS1 CASP8 CBFA2T3 CBFB CBL CBLB CBLC CCDC6 CCNB1IP1 CCND1 CCND2 CCND3 CCNE1 CD274 CD74 CD79A CD79B CDC73 CDH1 CDH11 CDK12 CDK4 CDK6 CDKN1B CDKN2A CDKN2C CDX2 CEBPA CEP43 CEP89 CHCHD7 CHEK2 CHIC2 CHN1 CIC CIITA CLIP1 CLP1 CLTC CLTCL1 CNBP CNOT3 CNTRL COL1A1 COL2A1 COX6C CREB1 CREB3L1 CREB3L2 CREBBP CRLF2 CRTC1 CRTC3 CSF3R CTNNB1 CUX1 CYLD DAXX DCTN1 DDB2 DDIT3 DDX10 DDX5 DDX6 DEK DICER1 DNM2 DNMT3A EBF1 ECT2L EGFR EIF3E EIF4A2 ELF4 ELK4 ELL ELN EML4 EP300 EPS15 ERBB2 ERBB3 ERC1 ERCC2 ERCC3 ERCC4 ERCC5 ERG ESR1 ETNK1 ETV1 ETV4 ETV5 ETV6 EWSR1 EXT1 EXT2 EZH2 EZR FAM131B FANCA FANCC FANCD2 FANCE FANCF FANCG FAS FBXO11 FBXW7 FCGR2B FCRL4 FEV FGFR1 FGFR2 FGFR3 FGFR4 FH FHIT FIP1L1 FLCN FLI1 FLT3 FNBP1 FOXA1 FOXL2 FOXO1 FOXO3 FOXO4 FOXP1 FSTL3 FUBP1 FUS GAS7 GATA1 GATA2 GATA3 GMPS GNA11 GNAQ GNAS GOLGA5 GOPC GPC3 GPHN GRIN2A H3-3A H3-3B H3C2 H4C9 HERPUD1 HEY1 HIP1 HLA-A HLF HMGA1 HMGA2 HNF1A HNRNPA2B1 HOOK3 HOXA11 HOXA13 HOXA9 HOXC11 HOXC13 HOXD11 HOXD13 HRAS HSP90AA1 HSP90AB1 IDH1 IDH2 IGH IGK IGL IKBKB IKZF1 IL2 IL21R IL6ST IL7R IRF4 ITK JAK1 JAK2 JAK3 JAZF1 JUN KAT6A KAT6B KCNJ5 KDM5A KDM5C KDM6A KDR KDSR KIAA1549 KIF5B KIT KLF4 KLF6 KLK2 KMT2A KMT2C KMT2D KNL1 KRAS KTN1 LASP1 LCK LCP1 LHFPL6 LIFR LMNA LMO1 LMO2 LPP LRIG3 LSM14A LYL1 MAF MAFB MALT1 MAML2 MAP2K1 MAP2K2 MAP2K4 MAP3K1 MAP3K13 MAX MDM2 MDM4 MECOM MED12 MEN1 MET MITF MLF1 MLH1 MLLT1 MLLT10 MLLT11 MLLT3 MLLT6 MN1 MNX1 MPL MRTFA MSH2 MSH6 MSI2 MSN MTCP1 MUC1 MUTYH MYB MYC MYCL MYCN MYD88 MYH11 MYH9 MYO5A MYOD1 NAB2 NACA NBN NCKIPSD NCOA1 NCOA2 NCOA4 NCOR1 NDRG1 NF1 NF2 NFATC2 NFE2L2 NFIB NFKB2 NFKBIE NIN NKX2-1 NONO NOTCH1 NOTCH2 NPM1 NR4A3 NRAS NRG1 NSD1 NSD2 NSD3 NT5C2 NTRK1 NTRK3 NUMA1 NUP214 NUP98 NUTM1 NUTM2A NUTM2B OLIG2 OMD P2RY8 PAFAH1B2 PALB2 PATZ1 PAX3 PAX5 PAX7 PAX8 PBRM1 PBX1 PCM1 PCSK7 PDCD1LG2 PDE4DIP PDGFB PDGFRA PDGFRB PER1 PHF6 PHOX2B PICALM PIERCE2 PIK3CA PIK3R1 PIM1 PLAG1 PLCG1 PML PMS1 PMS2 POLE POT1 POU2AF1 POU5F1 PPARG PPFIBP1 PPP2R1A PPP6C PRCC PRDM1 PRDM16 PRF1 PRKAR1A PRRX1 PSIP1 PTCH1 PTEN PTPN11 PTPRB PTPRC PTPRK PWWP2A RABEP1 RAC1 RAD21 RAD51B RAF1 RALGDS RANBP17 RANBP2 RAP1GDS1 RARA RB1 RBM15 RECQL4 REL RET RHOA RHOH RMI2 RNF213 RNF43 ROS1 RPL10 RPL22 RPL5 RPN1 RSPO2 RSPO3 RUNX1 RUNX1T1 SBDS SDC4 SDHAF2 SDHB SDHC SDHD SEPTIN5 SEPTIN6 SEPTIN9 SET SETBP1 SETD2 SF3B1 SFPQ SH2B3 SH3GL1 SHTN1 SLC34A2 SLC45A3 SMAD4 SMARCA4 SMARCB1 SMARCD1 SMARCE1 SMO SND1 SNX29 SOCS1 SOX2 SPECC1 SPEN SPOP SRGAP3 SRSF2 SRSF3 SS18 SS18L1 SSX1 SSX2 SSX4 STAG2 STAT3 STAT5B STAT6 STIL STK11 STRN SUFU SUZ12 SYK TAF15 TAL1 TAL2 TBL1XR1 TBX3 TCEA1 TCF12 TCF3 TCF7L2 TCL1A TENT5C TERT TET1 TET2 TFE3 TFEB TFG TFPT TFRC THRAP3 TLX1 TLX3 TMPRSS2 TNFAIP3 TNFRSF14 TNFRSF17 TOP1 TP53 TPM3 TPM4 TPR TRA TRAF7 TRB TRD TRIM24 TRIM27 TRIM33 TRIP11 TRRAP TSC1 TSC2 TSHR TTL U2AF1 UBR5 USP6 VHL VTI1A WAS WDCP WIF1 WRN WT1 WWTR1 XPA XPC XPO1 YWHAE ZBTB16 ZCCHC8 ZMYM2 ZNF331 ZNF384 ZNF521 ZRSR2
Column: DataSheet_1.xlsx-Supplemetary_Table_3-Supplementary_Table_3_Different_datasets_of_genes_with_a_role_in_cancer
Caption: et al., 2015. All data sets interrogated in the present study are summarized in **Supplementary Table 1**  Click here for additional data file

Genes (111): ABCB11 ALK APC ATM AXIN2 BAP1 BLM BMPR1A BRCA1 BRCA2 BRIP1 BUB1B CBL CDC73 CDH1 CDK4 CDKN1B CDKN2A CEBPA CHEK2 COL7A1 CYLD DDB2 DICER1 DIS3L2 DKC1 DOCK8 EGFR ELANE ERCC2 ERCC3 ERCC4 ERCC5 EXT1 EXT2 FAH FANCA FANCC FANCG FH FLCN GATA2 GBA1 GJB2 GPC3 HFE HMBS HRAS ITK KIT MAX MEN1 MET MLH1 MSH2 MSH6 MTAP MUTYH NBN NF1 NF2 PALB2 PDGFRA PHOX2B PMS2 POLD1 POLE POLH PRKAR1A PRSS1 PTCH1 PTEN PTPN11 RAD51C RAD51D RB1 RECQL4 RET RHBDF2 RUNX1 SBDS SDHA SDHAF2 SDHB SDHC SDHD SERPINA1 SH2D1A SLC25A13 SMAD4 SMARCA4 SMARCB1 SMARCE1 SOS1 SRY STAT3 STK11 SUFU TERT TGFBR1 TMEM127 TP53 TSC1 TSC2 UROD VHL WAS WRN WT1 XPA XPC
Column: DataSheet_1.xlsx-Supplemetary_Table_3-Unnamed_1
Caption: et al., 2015. All data sets interrogated in the present study are summarized in **Supplementary Table 1**  Click here for additional data file

Genes (652): ABL1 ABRAXAS1 ADCY1 ADCY2 ADCY3 ADCY4 ADCY5 ADCY6 ADCY7 ADCY8 ADCY9 AGTR1 AKT1 AKT2 AKT3 ANAPC1 ANAPC10 ANAPC11 ANAPC13 ANAPC2 ANAPC4 ANAPC5 ANAPC7 APC APC2 APEX1 APEX2 APPL1 AR ARAF ARHGEF1 ARHGEF11 ARHGEF12 ARNT ARNT2 ATM ATR ATRIP AXIN1 AXIN2 BABAM1 BABAM2 BAD BARD1 BAX BCL2 BCL2L1 BCR BDKRB1 BDKRB2 BID BIRC2 BIRC3 BIRC5 BIRC7 BIVM-ERCC5 BLM BMP2 BMP4 BRAF BRCA1 BRCA2 BRCC3 BRIP1 BUB1 BUB1B BUB3 CASP3 CASP8 CASP9 CBL CBLB CBLC CCDC6 CCNA1 CCNA2 CCNB1 CCNB2 CCNB3 CCND1 CCND2 CCND3 CCNE1 CCNE2 CCNH CDC14A CDC14B CDC16 CDC20 CDC23 CDC25A CDC25B CDC25C CDC26 CDC27 CDC42 CDC45 CDC6 CDC7 CDH1 CDK1 CDK2 CDK4 CDK6 CDK7 CDKN1A CDKN1B CDKN1C CDKN2A CDKN2B CDKN2C CDKN2D CEBPA CENPS CENPS-CORT CENPX CETN2 CHEK1 CHEK2 CHUK CKS1B CKS2 COL4A1 COL4A2 COL4A3 COL4A4 COL4A5 COL4A6 CREBBP CRK CRKL CSF1R CSF2RA CSF3R CSNK1A1 CSNK1A1L CTBP1 CTBP2 CTNNA1 CTNNA2 CTNNA3 CTNNB1 CUL1 CUL2 CUL4A CUL4B CXCL12 CXCL8 CXCR4 CYCS DAPK1 DAPK2 DAPK3 DBF4 DCC DDB1 DDB2 DLL1 DLL3 DLL4 DVL1 DVL2 DVL3 E2F1 E2F2 E2F3 E2F4 E2F5 EDNRA EDNRB EGF EGFR EGLN1 EGLN2 EGLN3 ELOB ELOC EME1 EME2 EP300 EPAS1 ERBB2 ERCC1 ERCC2 ERCC3 ERCC4 ERCC5 ERCC6 ERCC8 ESPL1 ESR1 ESR2 ETS1 EXO1 F2R F2RL3 FAAP100 FAAP24 FADD FAN1 FANCA FANCB FANCC FANCD2 FANCE FANCF FANCG FANCI FANCL FANCM FAS FASLG FEN1 FGF1 FGF10 FGF11 FGF12 FGF13 FGF14 FGF16 FGF17 FGF18 FGF19 FGF2 FGF20 FGF21 FGF22 FGF23 FGF3 FGF4 FGF5 FGF6 FGF7 FGF8 FGF9 FGFR1 FGFR2 FGFR3 FH FLT3 FLT3LG FLT4 FN1 FOS FOXO1 FRAT1 FRAT2 FZD1 FZD10 FZD2 FZD3 FZD4 FZD5 FZD6 FZD7 FZD8 FZD9 FZR1 GADD45A GADD45B GADD45G GLI1 GLI2 GLI3 GNA11 GNA12 GNA13 GNAI1 GNAI2 GNAI3 GNAQ GNAS GNB1 GNB2 GNB3 GNB4 GNB5 GNG10 GNG11 GNG12 GNG13 GNG2 GNG3 GNG4 GNG5 GNG7 GNG8 GNGT1 GNGT2 GRB2 GSK3B GSTP1 GTF2H1 GTF2H2 GTF2H2C GTF2H2C_2 GTF2H3 GTF2H4 GTF2H5 HDAC1 HDAC2 HES1 HES5 HEY1 HEY2 HEYL HGF HHIP HIF1A HMGB1 HRAS HSP90AA1 HSP90AB1 HSP90B1 IGF1 IGF1R IKBKB IKBKG IL6 ITGA2 ITGA2B ITGA3 ITGA6 ITGAV ITGB1 JAG1 JAG2 JAK1 JUN JUP KIT KITLG KLK3 KRAS LAMA1 LAMA2 LAMA3 LAMA4 LAMA5 LAMB1 LAMB2 LAMB3 LAMB4 LAMC1 LAMC2 LAMC3 LEF1 LIG1 LIG3 LPAR1 LPAR2 LPAR3 LPAR4 LPAR5 LPAR6 LRP5 LRP6 MAD1L1 MAD2L1 MAD2L2 MAP2K1 MAP2K2 MAPK1 MAPK10 MAPK3 MAPK8 MAPK9 MAX MBD4 MCM2 MCM3 MCM4 MCM5 MCM6 MCM7 MDM2 MECOM MET MITF MLH1 MLH3 MMP1 MMP2 MMP9 MNAT1 MPG MRE11 MSH2 MSH3 MSH6 MTOR MUS81 MUTYH MYC NBN NCOA1 NCOA3 NCOA4 NEIL1 NEIL2 NEIL3 NFKB1 NFKB2 NFKBIA NKX3-1 NOS2 NOTCH1 NOTCH2 NOTCH3 NOTCH4 NRAS NTHL1 NTRK1 OGG1 ORC1 ORC2 ORC3 ORC4 ORC5 ORC6 PALB2 PARP1 PARP2 PARP3 PARP4 PAX8 PCNA PDGFA PDGFB PDGFRA PDGFRB PGF PGR PIAS2 PIK3CA PIK3CB PIK3CD PIK3R1 PIK3R2 PIK3R3 PKMYT1 PLCB1 PLCB2 PLCB3 PLCB4 PLCG1 PLCG2 PLD1 PLEKHG5 PLK1 PML PMS2 POLB POLD1 POLD2 POLD3 POLD4 POLE POLE2 POLE3 POLE4 POLH POLI POLK POLL POLN PPARD PPARG PRKACA PRKACB PRKACG PRKCA PRKCB PRKCG PRKDC PTCH1 PTCH2 PTEN PTGER1 PTGER2 PTGER3 PTGER4 PTGS2 PTK2 PTTG1 PTTG2 RAC1 RAC2 RAC3 RAD21 RAD23A RAD23B RAD50 RAD51 RAD51B RAD51C RAD51D RAD52 RAD54B RAD54L RAF1 RALA RALB RALBP1 RALGDS RARA RARB RASGRP1 RASGRP2 RASGRP3 RASGRP4 RASSF1 RASSF5 RB1 RBBP8 RBL1 RBL2 RBX1 RELA RET REV1 REV3L RFC1 RFC2 RFC3 RFC4 RFC5 RHOA RMI1 RMI2 ROCK1 ROCK2 RPA1 RPA2 RPA3 RPA4 RPS6KB1 RPS6KB2 RUNX1 RUNX1T1 RXRA RXRB RXRG SEM1 SFN SHC1 SHC2 SHC3 SHC4 SHH SKP1 SKP2 SLC2A1 SLX1A SLX1B SLX4 SMAD2 SMAD3 SMAD4 SMC1A SMC1B SMC3 SMO SMUG1 SOS1 SOS2 SP1 SPI1 SSBP1 STAG1 STAG2 STAT1 STAT3 STAT5A STAT5B STK36 STK4 SUFU SYCP3 TCF7 TCF7L1 TCF7L2 TDG TELO2 TFDP1 TFDP2 TFG TGFA TGFB1 TGFB2 TGFB3 TGFBR1 TGFBR2 TNFSF11 TOP3A TOP3B TOPBP1 TP53 TPM3 TPR TRAF1 TRAF2 TRAF3 TRAF4 TRAF5 TRAF6 TTK UBE2T UIMC1 UNG USP1 VEGFA VEGFB VEGFC VEGFD VHL WDR48 WEE1 WEE2 WNT1 WNT10A WNT10B WNT11 WNT16 WNT2 WNT2B WNT3 WNT3A WNT4 WNT5A WNT5B WNT6 WNT7A WNT7B WNT8A WNT8B WNT9A WNT9B XIAP XPA XPC XRCC1 XRCC2 XRCC3 YWHAB YWHAE YWHAG YWHAH YWHAQ YWHAZ ZBTB16 ZBTB17
Column: DataSheet_1.xlsx-Supplemetary_Table_3-Unnamed_2
Caption: et al., 2015. All data sets interrogated in the present study are summarized in **Supplementary Table 1**  Click here for additional data file

Genes (218): AAGAB ABCC11 ABCC8 ABL1 AHCYL2 AKT1 AKT2 ALK APC ARL11 ATM ATR AXIN1 BARD1 BCR BMPR1A BRCA1 BRCA2 BRIP1 BTNL2 C2CD2 CALCR CAPN10 CASP8 CBFB CCDC88B CCL2 CCND1 CD209 CDH1 CDH13 CDK4 CDKAL1 CDKN2A CEBPA CHEK2 CHIC2 COL14A1 COL1A1 COL1A2 CORIN CTNNB1 DCUN1D5 DDX1 DIS3L2 DLG2 DSCAM DUSP14 DYNC2H1 EGFR ENPP1 EPCAM ERBB2 ERCC4 ERG ESR1 ETV1 ETV4 ETV6 EWSR1 EXT1 FANCA FANCB FANCC FANCD2 FANCE FANCF FANCG FANCI FANCL FANCM FGFR1 FGFR2 FGFR3 FLI1 FLT3 GATA2 GCGR GCK GDNF GNAS GPC3 GPD2 HACE1 HLA-DRB1 HMGA1 HMMR HNF1A HNF1B HNF4A IDH1 IDH2 IFNGR1 IGF2BP2 IGF2R IL2RB IL6 INSR IRS1 IRS2 JAK2 KCNJ11 KIF1B KIT KLLN KRAS LIG4 LIN28B LIPC LMNA LPP LRP5 LRRFIP2 LZTR1 MAPK8IP1 MAX MC1R MDM2 MET MGMT MLF1 MLH1 MLH3 MLLT10 MSH2 MSH6 MTNR1B MYC MYCN NAA60 NAV3 NBN NEUROD1 NFKBIA NHS NPM1 NQO2 NSD1 NSD3 NTHL1 NTRK3 NUP214 OPCML PALB2 PARD3B PAX4 PCSK9 PDGFRL PDLIM4 PDX1 PHB1 PHOX2B PICALM PIK3CA PLAG1 PMS1 PMS2 POT1 POU6F2 PPARG PPM1D PRKAR1A PRKN PTEN PTPN1 RAD51 RAD51C RAD54L RB1 RB1CC1 RET RETN RPS20 RRAS2 RUNX1 SDHB SDHC SDHD SEPTIN14 SH3GL1 SLC11A1 SLC2A2 SLC2A4 SLC30A8 SLC67A1 SLX4 SP110 SPON1 SS18 SSX1 SSX2 STK11 STOX1 STXBP5 TACC1 TACC3 TCF7L2 TCN2 TERT TGFBR2 TGM6 TLR2 TMEM127 TOP2A TP53 TP73 TSG101 TWIST1 UBE2T VDR VHL VWA8 WFS1 WRN WT1 XRCC3 ZFPM2 ZNF229
Column: DataSheet_1.xlsx-Supplemetary_Table_3-Unnamed_3
Caption: et al., 2015. All data sets interrogated in the present study are summarized in **Supplementary Table 1**  Click here for additional data file

Genes (505): ABL1 ABRAXAS1 ACTL6A ACTR5 ACTR8 ALKBH1 ALKBH2 ALKBH3 ALKBH8 ANKLE1 AP5S1 AP5Z1 APBB1 APEX1 APEX2 APLF APTX AQR ASCC1 ASCC2 ASCC3 ASF1A ASTE1 ATM ATP23 ATR ATRIP ATRX ATXN3 AXIN2 BABAM1 BABAM2 BACH1 BARD1 BAZ1B BCCIP BIVM BLM BOD1L1 BRCA1 BRCA2 BRCC3 BRIP1 BTG2 CBX8 CCNH CCNO CDC14B CDC45 CDC5L CDC7 CDCA5 CDK1 CDK2 CDK7 CDK9 CDKN2D CEBPG CEP164 CETN2 CHAF1A CHAF1B CHD1L CHEK1 CHEK2 CHRAC1 CHRNA4 CIB1 CINP CLSPN COPS2 COPS3 COPS4 COPS5 COPS6 COPS7A COPS7B COPS8 CPSF1 CSNK1D CSNK1E CUL4A CUL4B CYREN DCLRE1A DCLRE1B DCLRE1C DDB1 DDB2 DDX1 DDX11 DEK DMAP1 DMC1 DNA2 DOT1L DTL DTX3L EEPD1 EGFR EID3 EME1 EME2 EMSY ENDOV EP300 EPC2 ERCC1 ERCC2 ERCC3 ERCC4 ERCC5 ERCC6 ERCC6L ERCC6L2 ERCC8 ESCO1 ESCO2 EXD2 EXO1 EXO5 EYA1 EYA2 EYA3 EYA4 FAAP100 FAAP20 FAAP24 FAM168A FAN1 FANCA FANCB FANCC FANCD2 FANCE FANCF FANCG FANCI FANCL FANCM FBH1 FBXO6 FEN1 FGF10 FIGN FIGNL1 FIGNL2 FOXM1 FTO FZR1 GADD45A GEN1 GGN GINS2 GINS4 GPS1 GTF2H1 GTF2H2 GTF2H2C GTF2H3 GTF2H4 GTF2H5 H2AC25 H2AX H3-4 H4C1 HELB HELQ HERC2 HINFP HLTF HMGA2 HMGB1 HMGB2 HMGN1 HUS1 HUS1B HUWE1 IGHMBP2 INIP INO80 INO80B INO80C INO80D INO80E INTS3 ISG15 ISY1 JMY KASH5 KAT5 KDM1A KDM2A KDM4D KIF22 KIN KLHL15 LIG1 LIG3 LIG4 MAD2L2 MARF1 MBD4 MC1R MCM8 MCM9 MCRS1 MDC1 MEIOB MEIOC MEN1 MGME1 MGMT MLH1 MLH3 MMS19 MMS22L MNAT1 MND1 MORF4L1 MORF4L2 MPG MRE11 MRNIP MSH2 MSH3 MSH4 MSH5 MSH6 MSRB2 MTA1 MTOR MUS81 MUTYH NABP1 NABP2 NBN NCOA6 NEIL1 NEIL2 NEIL3 NFRKB NHEJ1 NONO NPAS2 NPLOC4 NPM1 NSD2 NSMCE1 NSMCE2 NSMCE3 NSMCE4A NTHL1 NUCKS1 NUDT1 NUDT16 OGG1 OTUB1 PAGR1 PALB2 PARK7 PARP1 PARP2 PARP3 PARP4 PARP9 PARPBP PAXIP1 PAXX PCLAF PCNA PDS5A PDS5B PHF21A PIAS4 PIF1 PML PMS1 PMS2 PNKP POLA1 POLB POLD1 POLD2 POLD3 POLD4 POLE POLE2 POLE3 POLE4 POLG POLG2 POLH POLI POLK POLL POLM POLN POLQ POLR2A POLR2B POLR2C POLR2D POLR2E POLR2F POLR2G POLR2H POLR2I POLR2J POLR2K POLR2L PPIE PPP4C PPP4R2 PPP5C PRIMPOL PRKCG PRKDC PRMT6 PRPF19 PSMD14 PSME4 PTTG1 RAD1 RAD17 RAD18 RAD21 RAD21L1 RAD23A RAD23B RAD50 RAD51 RAD51AP1 RAD51B RAD51C RAD51D RAD52 RAD54B RAD54L RAD9A RAD9B RBBP8 RBM14 RBM17 RBX1 RCHY1 RCOR1 REC8 RECQL RECQL4 RECQL5 REV1 REV3L RFC1 RFC2 RFC3 RFC4 RFC5 RFWD3 RHNO1 RIF1 RMI1 RMI2 RNASEH2A RNF111 RNF138 RNF168 RNF169 RNF8 RPA1 RPA2 RPA3 RPA4 RPAIN RPS27A RPS27L RPS3 RRM2B RTEL1 RUVBL1 RUVBL2 SETD2 SETMAR SETX SF3B3 SFPQ SFR1 SHPRH SIRT1 SIRT6 SLC30A9 SLF1 SLF2 SLX1A SLX4 SMARCA5 SMARCAD1 SMARCB1 SMC1A SMC3 SMC5 SMC6 SMG1 SMUG1 SPATA22 SPIDR SPO11 SPRTN SSRP1 STUB1 SUMO1 SUMO2 SUMO3 SUPT16H SWI5 SWSAP1 SYCP1 TAOK1 TAOK3 TCEA1 TDG TDP1 TDP2 TENT4A TERF2 TERF2IP TEX15 TFIP11 TFPT TICRR TIGAR TIMELESS TMEM161A TNP1 TONSL TOP3A TOPBP1 TP53 TP53BP1 TP73 TREX1 TREX2 TRIM25 TRIM28 TRIP12 TRIP13 TRRAP TTC5 TWIST1 TXN UBA52 UBA7 UBB UBC UBE2A UBE2B UBE2D3 UBE2F UBE2I UBE2L6 UBE2N UBE2NL UBE2T UBE2U UBE2V1 UBE2V2 UBE2W UBR5 UCHL5 UFD1 UHRF1 UIMC1 UNG UPF1 USP1 USP10 USP28 USP3 USP43 USP45 USP47 USP7 UVRAG UVSSA VCP WDR33 WDR48 WRN WRNIP1 XAB2 XPA XPC XRCC1 XRCC2 XRCC3 XRCC4 XRCC5 XRCC6 YY1 ZBTB1 ZBTB32 ZFYVE26 ZNF830 ZRANB3 ZSWIM7
Column: DataSheet_1.xlsx-Supplemetary_Table_3-Unnamed_4
Caption: et al., 2015. All data sets interrogated in the present study are summarized in **Supplementary Table 1**  Click here for additional data file

Genes (59): AKT1 APC ATM ATR AXIN2 BAP1 BARD1 BMPR1A BRCA1 BRCA2 BRIP1 CDH1 CDK4 CDKN2A CHEK1 CHEK2 CTNNA1 FH FLCN GALNT12 GEN1 GREM1 HOXB13 MEN1 MLH1 MRE11 MSH2 MSH6 MUTYH NBN NF1 PALB2 PALLD PIK3CA PMS2 POLD1 POLE POT1 PRKAR1A PRSS1 PTCH1 PTEN RAD51B RAD51C RAD51D RB1 RET RINT1 RPS20 SDHB SDHC SDHD SLX4 SMAD4 SMARCA4 STK11 TP53 VHL XRCC2
Column: DataSheet_1.xlsx-Supplemetary_Table_3-Unnamed_5
Caption: et al., 2015. All data sets interrogated in the present study are summarized in **Supplementary Table 1**  Click here for additional data file

Genes (94): AIP ALK APC ATM BAP1 BLM BMPR1A BRCA1 BRIP1 BUB1B CDC73 CDH1 CDK4 CDKN1C CDKN2A CEBPA CEP57 CHEK2 CYLD DDB2 DICER1 DIS3L2 EGFR EPCAM ERCC2 ERCC3 ERCC4 ERCC5 EXT1 EXT2 EZH2 FANCA FANCB FANCC FANCD2 FANCE FANCF FANCG FANCI FANCL FANCM FH FLCN GATA2 GPC3 HNF1A HNF1B HRAS KIT MAX MEN1 MET MLH1 MSH2 MSH6 MUTYH NBN NF1 NF2 NSD1 PALB2 PHOX2B PMS1 PMS2 PRF1 PRKAR1A PTCH1 PTEN RAD51C RAD51D RB1 RECQL4 RET RHBDF2 RUNX1 SBDS SDHAF2 SDHB SDHC SDHD SLX4 SMAD4 SMARCB1 STK11 SUFU TMEM127 TP53 TSC1 TSC2 VHL WRN WT1 XPA XPC
Column: DataSheet_1.xlsx-Supplemetary_Table_3-Unnamed_6
Caption: et al., 2015. All data sets interrogated in the present study are summarized in **Supplementary Table 1**  Click here for additional data file

Genes (143): AIP AKT1 ALK ANTXR1 ANTXR2 APC ASCC1 ATM ATR AXIN2 BAP1 BARD1 BLM BMPR1A BRCA1 BRCA2 BRIP1 BUB1B CD96 CDC73 CDH1 CDK4 CDKN1B CDKN2A CHEK1 CHEK2 CYLD CYP21A2 DDB2 DICER1 DIS3L2 DKC1 EHBP1 EPCAM EPHB2 ERCC2 ERCC3 ERCC4 ERCC5 ERCC6 ESCO2 EXT1 EXT2 FAH FANCA FANCB FANCC FANCD2 FANCE FANCF FANCG FANCI FANCL FANCM FH FLCN GALNT12 GATA2 GLI3 GLMN GPC3 HFE HRAS KDR KIF1B KIT KLHDC8B LIG4 LYST MAX MC1R MEN1 MET MITF MLH1 MLH3 MRE11 MSH2 MSH6 MSMB MSR1 MTAP MUTYH NBN NDUFA13 NF1 NF2 NTRK1 PALB2 PALLD PDE11A PDGFRA PIK3CA PMS2 POLD1 POLE POLH POU6F2 PRKAR1A PTCH1 PTCH2 PTEN RAD50 RAD51B RAD51C RAD51D RB1 RECQL4 RET RHBDF2 RNASEL RSPO1 RTEL1 RUNX1 SBDS SDHA SDHAF2 SDHB SDHC SDHD SLX4 SMAD4 SMARCA4 SMARCB1 STK11 SUFU TERT TGFBR1 TINF2 TMC6 TMC8 TMEM127 TP53 TSC1 TSC2 UROD VHL WAS WRN WT1 XPA XPC XRCC3
Column: DataSheet_1.xlsx-Supplemetary_Table_3-Unnamed_7
Caption: et al., 2015. All data sets interrogated in the present study are summarized in **Supplementary Table 1**  Click here for additional data file

Genes (1261): A1CF A2ML1 AARS1 AASS ABCA12 ABCA13 ABCA4 ABCA7 ABCB10 ABCC1 ABCC2 ABCC3 ABCC6 ABCC8 ABHD1 ABI1 ABL1 ABLIM1 ACAN ACBD4 ACOT11 ACSM5 ACTL10 ADAM2 ADAMTS14 ADAMTS16 ADAMTS2 ADGRA2 ADGRF3 ADGRL3 ADGRV1 ADH5 AEBP1 AGBL1 AGBL4 AGER AGXT2 AHDC1 AHNAK AHNAK2 AHSG AIMP2 AIRE AKAP12 AKAP13 AKAP19 AKNA ALAS2 ALDH16A1 ALDH1B1 ALDH1L2 ALDOB ALG14 ALOXE3 ALPK3 ALX1 AMPD1 AMT AMY2A ANAPC2 ANGPT2 ANK2 ANKAR ANKRD1 ANKRD36C ANKRD52 ANO3 ANO9 ANXA6 AOC3 AOX1 APC APC2 APOB APOD ARAP2 ARFGEF2 ARHGAP12 ARHGAP26 ARHGAP44 ARHGAP8 ARHGAP9 ARHGEF1 ARHGEF11 ARHGEF16 ARHGEF40 ARHGEF6 ARID1A ARID2 ARMC2 ARRDC2 ARSI ARSL ART5 ASAP3 ASB1 ASB11 ASB16 ASIC3 ASMTL ASPM ASPSCR1 ASTN2 ATF6B ATF7IP2 ATP10B ATP12A ATP13A4 ATP1A4 ATP23 ATP4B ATP8A1 ATRIP AVPR1A B4GALNT2 B4GALNT3 BAD BAIAP3 BAP1 BBS5 BCAR1 BCL10 BCL2L13 BCL9 BCLAF1 BCORL1 BDKRB1 BICD1 BKGD BLM BMI1 BOD1L1 BRCA2 BRD1 BRF1 BRINP1 BRME1 BUD13 BZW2 C10orf62 C10orf71 C1orf167 C1orf87 C2orf81 C3 C3orf38 C5orf47 C9 CABP2 CACNA1C CACNA1D CACNA1F CALHM1 CAPN13 CAPN7 CAPRIN2 CAPZA3 CBLB CCDC120 CCDC136 CCDC138 CCDC146 CCDC160 CCDC17 CCDC27 CCDC39 CCDC42 CCDC63 CCDC88B CCL4L1 CCN1 CCNB1 CCNJL CCPG1 CD109 CD200R1 CD34 CD69 CDC14A CDC27 CDC42BPA CDC45 CDCA7L CDCP2 CDH1 CDH15 CDH7 CDH9 CDHR3 CDHR5 CDK12 CELA1 CELSR1 CELSR2 CELSR3 CEP112 CEP126 CEP170B CEP250 CEP290 CERK CERS3 CERS4 CFAP20DC CFAP44 CFAP46 CFTR CH25H CHAT CHPF CHRM5 CHRNA3 CHRNA4 CIAO1 CIC CKAP2L CLCA1 CLCNKB CLMP CLSPN CLTCL1 CMC1 CMTM5 CMYA5 CNDP1 CNKSR1 CNOT6L CNTNAP5 CNTRL COG1 COIL COL12A1 COL15A1 COL4A3 COL4A5 COL6A3 COL6A5 COL6A6 COL7A1 COX10 COXFA4 CPAMD8 CPD CPT2 CPZ CRACR2B CREG1 CRYBG3 CSAD CSF1R CSNK1D CTBP2 CTNND2 CTPS1 CTSD CTSE CUBN CUL7 CUX2 CXorf38 CYB561D2 CYB5R3 CYP21A2 CYP26B1 CYP2B6 CYP2R1 CYP4V2 CYTH2 D2HGDH DBNL DCAF11 DCAF13 DCC DCHS1 DCHS2 DCST1 DCTD DDO DDX25 DDX54 DDX56 DENND6A DERL2 DFFA DGLUCY DHX34 DICER1 DIS3L DIS3L2 DISP1 DKK2 DLC1 DLGAP2 DLL3 DNAH10 DNAH14 DNAH17 DNAH2 DNAH3 DNAH9 DNAJC16 DNAJC4 DNAJC6 DNALI1 DNM1L DOCK10 DOCK11 DOCK4 DOCK6 DOCK8 DPP10 DPP4 DPP6 DSC3 DSCAML1 DSEL DSG4 DTWD2 DTX3L DUOX2 DVL1 DYM DYNC1H1 DYNC2I2 DYTN DZIP1L E2F3 EAF1 ECT2 EEF1AKMT3 EEF2K EEPD1 EFCAB14 EFHB EGR4 EHHADH EHMT1 EHMT2 ELMO3 ELN EME1 ENC1 ENPP4 ENPP7 EP300 EP400 EPAS1 EPB41L4A EPHA7 EPPK1 ERAP1 ERCC4 ERCC5 ERCC6 ESCO1 ESPNL ETFBKMT ETS1 EWSR1 EXO1 EYA3 EYS FAAH2 FAAP100 FAHD2B FAM111A FAM13C FAM149A FAM181A FAM47C FAM47E FAM8A1 FANCA FANCC FANCM FASN FAT2 FAT4 FBN3 FBXO34 FBXO6 FBXW7 FCGBP FCGR3A FGFR3 FHAD1 FHDC1 FHIP2A FHOD3 FIGN FILIP1L FLG FLG2 FLII FLRT1 FLYWCH1 FMO5 FN1 FNBP1 FOXA1 FOXK1 FOXK2 FOXO1 FOXR1 FOXRED2 FRAS1 FRYL FSD1L FSIP2 FTCD FUCA1 FYB2 FYCO1 FZD10 G6PC2 GAB4 GABARAP GALNTL5 GALR2 GAPDHS GAREM1 GARIN4 GARNL3 GBA2 GBGT1 GBP5 GCC1 GCFC2 GCKR GCM2 GFM2 GGN GLCE GLDN GLE1 GLI1 GLMN GLS2 GNB3 GNG4 GNPTAB GOLGB1 GOLIM4 GORASP1 GOT1L1 GPA33 GPATCH8 GPC3 GPHN GPR149 GPR45 GPSM2 GPX5 GRAP2 GREM1 GRIN2A GRIN2C GRIP1 GRPR GRWD1 GSE1 GSN GSTT2B GTF2H1 GTPBP6 GZMM HAAO HDHD5 HEBP2 HEMK2 HEPHL1 HERC2 HERC6 HGD HGFAC HIP1R HIPK1 HIPK4 HIVEP3 HJURP HLA-DQB1 HLA-DQB2 HLA-DRB1 HMCN1 HMCN2 HMGB4 HMGN1 HNF1A HNF1B HNRNPAB HNRNPF HOATZ HOXA9 HOXB2 HOXB9 HOXD12 HPS6 HRG HRNR HSD17B13 HSD17B14 HSD17B4 HSPA12B HSPA8 HTR3C HTR3E HTR6 HTRA2 HUWE1 HYCC1 HYDIN HYOU1 ICA1 ICAM1 IFI35 IFIT5 IFITM10 IFITM2 IFRD2 IGDCC4 IGF1R IGFN1 IGLL1 IGSF10 IGSF3 IKBKB IL17B IL1B IL4I1 IL6ST INF2 INO80 INPP5D INSR INTS1 IPO13 IQGAP1 IQGAP3 IQUB IRS1 ISY1 ITGA2 ITGA3 ITGA7 ITGAV ITGB4 ITM2A JADE1 JAG1 JAG2 JPT1 KASH5 KATNIP KBTBD7 KCNAB2 KCNB1 KCND1 KCNJ12 KCNQ4 KCNV2 KCTD19 KDELR3 KDM2B KDR KIAA0232 KIAA1217 KIAA2012 KIF13A KIF15 KIF2C KIF5B KIF9 KIFBP KIFC1 KIR2DL3 KLHL25 KLHL29 KLHL5 KMT2C KMT5B KRABD3 KRT27 KRT33A KRT40 KRT6B KRT76 KRTAP4-3 KSR2 L1TD1 LAD1 LAMA1 LAMA3 LAMA5 LAMB1 LAMB3 LAMB4 LAMC2 LAMC3 LARS1 LAT LATS1 LCE1E LDB2 LEF1 LIFR LIG1 LIG3 LIPE LIPG LIPT2 LLGL2 LMOD1 LOXHD1 LOXL2 LPA LPAR4 LPIN2 LPIN3 LPP LRCH4 LRIG2 LRP1B LRP2 LRP5 LRRC8C LRRIQ1 LRRK2 LRSAM1 LSR LTBP1 LYPD4 LYST MACF1 MADD MAFF MAGEB1 MAGEC1 MAGEE1 MAGIX MAN2B2 MANEAL MAP1S MAP2K3 MAP3K15 MAP3K20 MAP3K3 MAP4 MAPKAPK2 MARF1 MAT1A MBP MC1R MCCC2 MCM2 MCM5 MCM7 MCM8 MCU MEGF10 MEGF8 METAP1D MFHAS1 MFSD11 MGAT3 MGAT5B MINAR1 MISP MITF MKKS MKRN1 MLF2 MMP9 MMRN1 MMS19 MMUT MOB1A MOCOS MOGAT3 MPDU1 MPP2 MPZL2 MRC1 MROH2B MROH8 MRPL39 MRPS24 MRTFB MSANTD4 MSH3 MSH5 MSMB MTCH2 MTDH MTFMT MTFR1 MTOR MTUS1 MUC12 MUC16 MUC17 MUC19 MUC2 MUC22 MUC5B MUC6 MUS81 MUTYH MXRA5 MYBPC3 MYCBP2 MYEF2 MYG1 MYH1 MYH15 MYH7B MYH8 MYH9 MYO15A MYO1C MYO1F MYO7A MYO7B MYO9A MYO9B MYOF MYT1 MYT1L NAA60 NAV3 NBEA NBEAL1 NBEAL2 NCAPD3 NCOA3 NCOA6 NCOR2 NCSTN NDRG1 NDUFA10 NEB NECTIN2 NEDD9 NEFH NEIL2 NEIL3 NEUROD1 NEUROD4 NEXN NFASC NGB NHLRC3 NHS NIN NLRP2 NMUR1 NOC2L NOL4 NOM1 NOP14 NOS1 NOTCH1 NOTCH2 NOTCH3 NPAT NPR1 NSD2 NTF4 NTMT2 NUCB1 NUMA1 NUP42 NUP54 NXPE3 OBI1 OBSL1 ONECUT1 OPTN OR10A2 OR1A2 OR1J4 OR2T3 OR51B5 OR51S1 OR5D14 OR5F1 OR5H2 OR5M8 OR7G1 ORC5 OTOG OTOGL OTOP3 PABPC3 PADI4 PALLD PAPLN PAPPA2 PAQR7 PARP1 PARP2 PARP8 PASK PBRM1 PC PCBP3 PCDH10 PCDH20 PCDHA8 PCM1 PCNX2 PCNX3 PCOLCE PCSK5 PCSK9 PDE4DIP PDGFC PDGFRL PDIA2 PDK4 PEAK1 PER2 PEX1 PEX5L PFKL PGAP1 PGM3 PHACTR1 PHKA1 PIDD1 PIEZO1 PIF1 PIGT PIP PITRM1 PIWIL4 PKD1 PKD2L1 PKMYT1 PKN3 PLA2G4C PLA2G4E PLA2R1 PLCB1 PLCB2 PLCB3 PLCB4 PLCL1 PLEK PLEKHG2 PLEKHG5 PLEKHH1 PLEKHH2 PLIN5 PLK1 PLXDC1 PLXNA3 PLXNA4 PLXND1 PMS2 PNISR POGLUT2 POLA1 POLD1 POLD2 POLE2 POLH POLL PON3 POTEF POU2F1 POU5F1 PPARG PPFIBP2 PPIE PPL PPP1R42 PPP6R1 PRAG1 PRDM10 PRDM2 PREX2 PRH2 PRMT7 PRPF39 PRPF8 PRR19 PRR21 PRR36 PRR5 PRRC2B PRSS8 PSAT1 PTCHD3 PTGFR PTK2 PTPN14 PTPRC PTPRN2 PTPRT PTPRZ1 PUS7L PVRIG PYGM R3HDM1 RAB11FIP4 RAB3B RAB40A RABEP1 RABGEF1 RAD23A RAD50 RAD54B RAD54L2 RALGDS RANBP17 RAP1GDS1 RAPGEF1 RASGRF2 RASSF1 RBM10 RBM14 RBM15 RBM6 RECQL4 REEP2 RELCH RELN RETSAT REV3L REXO1 RFC1 RGS11 RIC1 RIMS2 RIOK3 RIPK4 RLN3 RMI2 RNASE3 RNF111 RNF207 RNF213 RNFT2 ROBO3 ROCK1 RPGRIP1 RPH3A RPL18 RPUSD4 RRN3 RRP15 RRP7A RSAD1 RTEL1 RUNDC1 RUNX2 RXFP2 RYR1 RYR3 S1PR2 SACS SAFB2 SAMM50 SARDH SASH1 SAXO6 SBNO2 SCAMP4 SCLT1 SCMH1 SCN5A SCTR SCUBE3 SDCCAG8 SDK1 SEC31B SEC63 SEL1L2 SELE SELENON SEMA4B SEMA4C SEMG1 SEPTIN14 SEPTIN4 SEPTIN8 SEPTIN9 SERPINA1 SERTAD1 SETBP1 SETD1B SF3B2 SFMBT2 SH3BP1 SH3BP2 SH3PXD2A SH3RF1 SHISAL2A SHOC1 SHROOM4 SIPA1L3 SIRPG SKP2 SLC10A2 SLC12A1 SLC12A6 SLC16A7 SLC18A1 SLC19A2 SLC1A7 SLC22A14 SLC25A13 SLC25A38 SLC26A11 SLC28A3 SLC29A4 SLC35F5 SLC38A11 SLC38A2 SLC4A4 SLC4A9 SLC66A2 SLC67A1 SLC71A1 SLF1 SLMAP SMARCA4 SMC1B SMCHD1 SNAI3 SNPH SNRNP200 SNX21 SNX25 SNX8 SOFU1 SORL1 SOS1 SPATA24 SPECC1L SPEM2 SPG11 SPHKAP SPINT1 SPTA1 SPTB SPTBN2 SPTBN4 SPTBN5 SRP19 SSC5D STAB1 STAG3 STAT5A STAT6 STBD1 STEAP3 STIL STK36 STK4 STXBP5 SUFU SUN1 SUN2 SVIL SYMPK SYNE1 SYNE2 SYNJ2 SYNPO2L SYPL2 SYT16 TACC1 TACC2 TACC3 TAF1B TAF1L TAMM41 TAPBPL TAS1R1 TAS2R30 TBC1D1 TBC1D17 TBC1D31 TBC1D9B TBCD TCEANC2 TCF12 TCF7L1 TCP11 TCTA TDG TDRD6 TDRD9 TEDC1 TEKT1 TENM2 TENT5B TERF1 TET2 TEX14 TFDP3 TGFB2 TGFBI TH THBS4 THOP1 TICRR TIE1 TIMM10 TIRAP TJP2 TM7SF3 TM9SF4 TMC4 TMC6 TMC8 TMCO4 TMEM184C TMEM247 TMEM41A TMEM63A TMF1 TMOD3 TMPRSS9 TMTC1 TNR TNRC6B TNS2 TNS3 TNXB TOP3A TOPBP1 TP53I13 TPSD1 TRAF1 TRAPPC9 TREH TRIM46 TRIOBP TRIP11 TRMT1 TRMT61A TRPM4 TRPM6 TRPT1 TSC2 TTC13 TTC17 TTC28 TTC38 TTN TUSC3 TXNDC5 TYMP UBN1 UBTD1 UBXN11 UCMA UGT2A3 ULK4 UMODL1 UNC13B UNC79 UQCRC1 UQCRFS1 UROC1 UROD USH2A USP24 USP4 USP45 USP6 UTP15 UTP25 UTP6 VARS1 VCAN VCF2 VIPR2 VPS13A VPS13B VPS13C VPS8 VRK3 VWA5B1 WBP2NL WDCP WDFY3 WDFY4 WDR18 WDR27 WDR33 WDR48 WDR62 WDR64 WDR74 WDR86 WDR89 WHRN WIF1 WIPF1 WNK1 WNT1 WNT16 WNT2B WNT7A WRN WWC2 WWOX XAB2 XIRP1 XIRP2 XPC YIPF2 YJEFN3 YTHDC1 ZBED2 ZBTB22 ZBTB40 ZC2HC1A ZC3H3 ZDHHC17 ZFHX3 ZFPM2 ZFYVE26 ZIM2 ZKSCAN1 ZNF175 ZNF208 ZNF219 ZNF232 ZNF337 ZNF354A ZNF414 ZNF419 ZNF44 ZNF516 ZNF521 ZNF560 ZNF563 ZNF599 ZNF600 ZNF644 ZNF681 ZNF707 ZNF717 ZNF780A ZNF79 ZNF831 ZNF837 ZNF845 ZNF880 ZNFX1 ZNHIT6 ZNRF3 ZRANB3 ZSWIM2 ZSWIM5 ZYG11A ZZEF1
Column: DataSheet_1.xlsx-Supplemetary_Table_10-Unnamed_4
Caption: et al., 2015. All data sets interrogated in the present study are summarized in **Supplementary Table 1**  Click here for additional data file

Paper: PMC6813924 (part 1 of 2)
